Paper: PMC7987299
Gene lists read by software from the paper's tables and supplementary files (Rummagene). Names were converted to human gene symbols, whatever the organism studied; row order is not kept.

Column: nihms-1658893.nxml--Gene
Caption: As shown in **Table 3**  Conditional and joint analysis of gene region with multiple TWAS significant genesGene (colocalized)ALS2CR12CASP8ATG10ATP6AP1LRP11-73O6.3L3MBTL3ULK3MAN2C1CTD-2323K18.1LRRC37A4PCRHR1-IT1CRHR1KANSL1-AS1LRRC37ALRRC37A2ZNF404ZNF155RP11-15A1.7
Genes (17): STXBP4, ZNF155, ZNF404, ATG10, CRHR1, FLACC1, MAEA, CASP8, LRRC37A, NUDT17, MAN2C1, ULK3, NUP107, CPNE1, GDI2, LRRC37A2, L3MBTL3

Column: nihms-1658893.nxml--Unnamed_1
Genes (11): MAN2C1, CASP8, LRRC37A, L3MBTL3, FLACC1, ZNF155, ULK3, LRRC37A2, CRHR1, ZNF404, ATG10
